Paper: PMC11295574 (part 10 of 13)
Gene lists read by software from the paper's tables and supplementary files (Rummagene). Names were converted to human gene symbols, whatever the organism studied; row order is not kept.

Column: mmc3.xlsx-Table_S3-Unnamed_49
Genes (1564): AASS, ABCA2, ABCA8, ABCG1, ABHD12, ABHD17A, ABHD17B, ABHD6, ABL1, ABTB2, ACACB, ACAD10, ACER3, ACP7, ACSL1, ACSM1, ACSS2, ACTN4, ACVR1C, ACYP2, ADA, ADAM10, ADAM12, ADAM15, ADAMTS1, ADAMTS14, ADAMTS18, ADAMTS4, ADCK1, ADCY5, ADD1, ADD3, ADGRE2, ADGRE5, ADHFE1, ADIPOR2, ADORA1, ADSS1, ADSS2, AFMID, AGA, AGAP1, AGMO, AGO2, AGPAT4, AGTPBP1, AGTRAP, AIF1L, AIFM1, AK5, AKAP17A, AKAP3, AKAP6, AKT1S1, ALB, ALCAM, ALDH16A1, ALDH3B1, ALDH6A1, ALDH8A1, AMBRA1, AMD1, AMER2, AMHR2, AMOTL2, AMPD3, ANAPC16, ANAPC5, ANGPTL2, ANK3, ANKIB1, ANKK1, ANKRD13A, ANKRD18A, ANKRD23, ANKRD65, ANLN, ANO4, ANO7, ANP32B, ANXA2R, ANXA4, AOPEP, AP3B1, APBB1, APBB2, APIP, APLF, APLP1, APOBEC1, APOD, APOLD1, APPBP2, AQP6, ARAP1, ARAP2, ARFGEF3, ARHGAP1, ARHGAP21, ARHGAP22, ARHGEF10, ARHGEF16, ARHGEF2, ARHGEF37, ARID1A, ARID4B, ARIH2, ARL17B, ARL8A, ARMC1, ARRDC2, ARSI, ART3, ASPA, ATAD3C, ATE1, ATG13, ATG4C, ATOH8, ATP10B, ATP11A, ATP8A1, AVP, AZGP1, AZIN2, B3GNT6, B3GNT9, BACE1, BAZ1A, BAZ1B, BAZ2B, BBX, BCAR1, BCAS1, BCAS3, BCL2L1, BDH2, BEST1, BICRAL, BIN1, BLID, BMP1, BMP8B, BOK, BORCS5, BPTF, BRCA1, BRF1, BRMS1L, BRSK1, BST1, BTBD16, BTBD3, BTD, BTG4, C10orf90, C11orf21, C11orf65, C12orf76, C17orf114, C18orf54, C19orf18, C19orf81, C1GALT1, C1orf105, C1orf198, C20orf202, C21orf58, C21orf91, C2CD4D, C2orf42, C2orf92, C4orf36, C5, C8A, C9orf85, CA14, CA2, CACNA2D4, CALD1, CAMKMT, CAPN13, CAPN3, CAPN9, CAPS, CARF, CARHSP1, CARNS1, CASQ2, CATSPERE, CATSPERG, CAVIN1, CBFB, CBR1, CBX7, CCDC116, CCDC122, CCDC150, CCDC159, CCDC17, CCDC179, CCDC42, CCDC88A, CCDC9B, CCM2, CCN5, CCNB3, CCNE2, CCNY, CCP110, CCR3, CCT6B, CD22, CD226, CD3G, CD55, CD72, CD82, CD9, CDC14B, CDC20, CDC42BPA, CDC42BPB, CDC42BPG, CDC42EP1, CDC42EP2, CDC42SE2, CDH1, CDH19, CDH20, CDH23, CDK17, CDK18, CDK19, CDK5RAP2, CDK6, CDKN1C, CDKN2A, CDNF, CDR2L, CECR2, CENPN, CEP85, CEP97, CERCAM, CERS2, CERS4, CFAP95, CFL2, CGN, CHADL, CHD1L, CHD4, CHD7, CHKA, CHN2, CHODL, CHST3, CHST6, CILK1, CINP, CLASP2, CLASRP, CLCA4, CLCN2, CLDN11, CLDN15, CLDN18, CLDN9, CLDND1, CLEC12B, CLIC4, CLIP2, CLIP4, CLMN, CLN8, CMTM5, CNDP1, CNDP2, CNKSR3, CNNM3, CNP, CNTN2, CNTNAP4, COBL, COL16A1, COL4A5, COL9A2, COL9A3, COLGALT2, COMMD10, COPA, COQ5, CORO2B, CORO7, CPA2, CPA3, CPB1, CPEB1, CPEB2, CPM, CPNE2, CPOX, CPPED1, CPQ, CPS1, CPT2, CR1, CR2, CRADD, CRB2, CREB3L2, CREB5, CRTC3, CRYAB, CRYBG3, CRYGB, CRYL1, CSF1, CSRP1, CTDSP1, CTNNA1, CTNNA3, CTNS, CUEDC1, CXCR2, CXXC5, CYB5R2, CYBRD1, CYP19A1, CYP20A1, CYP27A1, CYP2J2, CYP7B1, CYREN, CYTH1, DAAM2, DAPK2, DAZ2, DAZAP1, DBF4B, DCUN1D1, DDO, DENND11, DENND5A, DEPDC7, DEPTOR, DHCR24, DHTKD1, DHX37, DICER1, DIP2B, DIP2C, DIPK1C, DIPK2B, DIS3L2, DIXDC1, DLC1, DLG1, DLL1, DMAC2L, DMBT1, DMRT2, DMRTA2, DNAH1, DNAH12, DNAH17, DNAJB2, DNAJC22, DNAJC6, DNHD1, DNM2, DNM3, DNMT3A, DOCK1, DOCK10, DOCK4, DOCK5, DOHH, DPF3, DPP9, DPRX, DPYD, DPYSL5, DRC10, DRD4, DSCAML1, DST, DTHD1, DTNB, DUOX2, DUOXA1, DUSP10, DUSP16, DUSP22, DYNC1LI2, DYSF, E2F1, ECE1, ECPAS, EDA, EDEM2, EDIL3, EEF1D, EEIG1, EFCAB11, EFHD1, EFNA1, EFS, EHF, ELAPOR2, ELAVL3, ELF1, ELF2, ELL2, ELMO1, ELMOD3, ELOVL1, ELOVL7, EMC10, EMC2, EME1, EML2, EML3, EN2, ENDOD1, ENOSF1, ENOX2, ENPP2, ENPP4, ENPP6, EPHX1, EPN2, EPS15, EQTN, ERBB3, ERBIN, ERGIC3, ERLN, ERMN, ERMP1, ETFB, EVA1C, EVI2A, EVI2B, EVI5, EVI5L, EXOC6B, EZH1, FA2H, FAAH, FADS1, FAF1, FAM107B, FAM114A1, FAM124A, FAM13B, FAM13C, FAM174B, FAM177A1, FAM178B, FAM187B, FAM194C, FAM222A, FAM222B, FAM227B, FAM50A, FAM53A, FANCB, FANCL, FAR1, FARP2, FAXDC2, FBLN5, FBP2, FBXL7, FBXL8, FBXO32, FBXO7, FCHO1, FCHSD2, FECH, FETUB, FEZ1, FGF1, FGFR2, FHIT, FICD, FIS1, FLNC, FMNL2, FMO4, FN3K, FNBP1, FNIP2, FOLH1, FOLR3, FOXA3, FOXK1, FOXN2, FOXO1, FOXO4, FOXP4, FRK, FRMD4B, FRMD5, FRMD8, FRYL, FTCD, FTCDNL1, FUT8, FXYD4, FYCO1, FZD5, GAB1, GAB2, GABPB2, GAL3ST1, GALNT15, GALNT6, GAMT, GANC, GAS7, GATAD1, GATAD2B, GATM, GCA, GCDH, GCLC, GDE1, GGTLC1, GINS4, GIPC1, GIPR, GJB1, GJC2, GLDN, GLIPR2, GLTP, GM2A, GMNC, GNAI1, GNAO1, GNE, GNG7, GNL3L, GNPTG, GOLGA7, GOLGA8O, GPD1, GPI, GPM6B, GPR37, GPR55, GPR62, GPRC5B, GPRC5D, GPSM2, GRAMD2B, GREB1L, GREM1, GRHPR, GRID1, GRM3, GSN, GSTZ1, GTF2IRD2, GTF2IRD2B, GTF3C2, GTF3C5, GXYLT2, H2AJ, H6PD, HAPLN2, HARBI1, HBP1, HBS1L, HCN2, HDAC1, HDAC11, HEATR5A, HECW2, HEPACAM, HEPACAM2, HESX1, HFM1, HHAT, HHIP, HID1, HIGD2B, HIP1, HIP1R, HIPK2, HMG20B, HMOX2, HMSD, HMX1, HOATZ, HOMER3, HOXD1, HOXD3, HPN, HR, HS3ST5, HSD11B1, HSD17B3, HSPA2, HTATIP2, HTR3C, HTRA1, ICOSLG, IFI27L2, IFIT2, IFNA2, IFT88, IGSF11, IKZF2, IL10RB, IL12RB1, IL1RAPL1, IL22RA2, ILKAP, INF2, INPP1, INSIG1, INSR, INSYN2B, INTS13, INVS, IPO13, IQGAP1, IRAK2, IRF2, IRF3, ISG20, ITCH, ITFG2, ITGA2, ITGB8, ITIH1, ITPK1, ITPKB, IWS1, IYD, IZUMO1, JAKMIP3, JAM3, JOSD2, JUP, KANK1, KANK4, KANSL1, KAT2B, KBTBD3, KCNH8, KCNJ10, KCNJ2, KCNK10, KCNK17, KCNK7, KCNMB4, KCTD7, KDM4C, KDM6A, KEAP1, KEL, KIAA0930, KIAA1614, KIAA1755, KIF13A, KIF13B, KIF19, KIF1B, KIF25, KIF6, KLF13, KLHDC1, KLHL2, KLHL3, KLHL32, KLHL4, KLK2, KLK6, KLRC2, KNOP1, KRCC1, KRI1, KRT40, KRT5, KRT83, KRTAP9-1, LACC1, LAMA2, LAMP1, LAMP2, LANCL1, LARP6, LAYN, LDB3, LDHC, LDLRAP1, LGALS3BP, LGI3, LGR5, LHPP, LIFR, LIMCH1, LIPA, LIPE, LITAF, LLGL1, LLGL2, LMF1, LMTK1, LOC400499, LPAR1, LPGAT1, LRATD2, LRCH3, LRIG3, LRP10, LRP2, LRRC1, LRRC63, LRRC69, LRRC8D, LSMEM2, LSS, LTBP1, LURAP1, LY9, LYRM9, LZTS2, MAG, MAGI2, MAGT1, MAL, MAN2A1, MAN2A2, MAN2B1, MAP1A, MAP2K7, MAP3K11, MAP4, MAP4K4, MAP4K5, MAP6D1, MAP7, MAP7D1, MAPK6, MAPRE2, MARCHF1, MARCHF2, MARCHF8, MAST3, MATN2, MAU2, MBNL2, MBNL3, MBP, MCAM, MCM5, MCM8, MDM4, MED27, MEGF10, MEGF9, MEIS1, MET, METTL16, METTL25B, MFAP3L, MFSD12, MFSD6, MGA, MGAT5, MGRN1, MICAL3, MICALL1, MID1IP1, MIDEAS, MIGA1, MINDY1, MINK1, MITF, MKRN3, MLH3, MMAB, MMACHC, MMP1, MMP7, MND1, MOB3B, MOBP, MOSPD2, MPP2, MPPE1, MPST, MRAP, MRPL48, MTCL2, MTDH, MTERF1, MTFR1, MTG1, MTMR10, MTMR2, MTMR7, MTTP, MTUS1, MVB12B, MVP, MXI1, MYBL1, MYH14, MYH3, MYH7B, MYH8, MYLIP, MYO15B, MYO18A, MYO1D, MYO1E, MYO5A, MYO6, MYO9B, MYRF, NAALADL2, NACAD, NACC2, NADSYN1, NAGLU, NAIP, NALCN, NAPEPLD, NAPSA, NASP, NCAM1, NCAPD2, NCBP3, NCKAP5, NCKAP5L, NCOA6, NCOA7, NCOR2, NDE1, NDOR1, NDP, NDRG1, NDST1, NDUFS7, NECAB1, NECTIN1, NEK3, NEK7, NENF, NEO1, NFASC, NFATC3, NFE2L2, NFIC, NFIX, NFKBIZ, NGFR, NHERF1, NHLH2, NHLRC1, NICOL1, NINJ2, NIPA1, NIPAL3, NIPAL4, NKAIN1, NKD1, NKX2-2, NKX6-2, NLK, NLRP11, NME9, NMNAT1, NMRAL1, NOL3, NOL4L, NOTCH1, NOTO, NOX4, NPC1, NPHS1, NPIPB6, NPRL3, NRDE2, NRIP2, NSMCE1, NSMCE2, NSMCE4A, NSRP1, NT5DC1, NTAQ1, NUMA1, NUP43, NVL, NXPE3, OAF, OARD1, ODAPH, OLIG2, OMG, OPALIN, OPLAH, OPN1LW, OR9A2, OSBP2, OSBPL1A, OSBPL9, OSGIN1, OSTF1, OTUD7A, P2RX7, PAAF1, PACC1, PACS2, PACSIN3, PADI2, PADI3, PAFAH2, PAIP2B, PAK4, PALS1, PAN2, PANX3, PAOX, PAQR4, PAQR6, PAQR8, PARN, PARP4, PARP6, PC, PCBP4, PCCB, PCDH9, PCGF5, PCLAF, PCSK6, PCYT1B, PDE1A, PDE1C, PDE4B, PDE6B, PDE8A, PDGFA, PDILT, PEAK1, PEX11G, PEX5L, PHACTR3, PHACTR4, PHF19, PHGDH, PHLDA3, PHLDB1, PHLPP1, PHRF1, PHYHIPL, PHYKPL, PI16, PI4KB, PIAS4, PICALM, PIDD1, PIEZO2, PIGA, PIGT, PIGU, PIK3C2B, PIK3IP1, PIP4K2A, PKNOX1, PKP4, PLA2G4C, PLA2G6, PLAAT2, PLAAT3, PLAAT4, PLCH2, PLCL1, PLD1, PLEKHA1, PLEKHB1, PLEKHF1, PLEKHG3, PLEKHH1, PLIN3, PLLP, PLOD3, PLP1, PLPP1, PLPP2, PLXDC2, PLXNB1, PLXNB3, PMFBP1, PMP22, PNLIP, PNPLA6, PNPT1, POC1B, POC5, POGZ, POLA2, POLR2F, POMT2, POPDC1, POTEF, POU2AF1, PPARA, PPCDC, PPFIBP2, PPM1B, PPM1D, PPM1H, PPP1R12B, PPP1R14A, PPP1R16B, PPP1R21, PPP1R36, PPP2R1B, PPP2R2A, PPP2R2B, PPP2R3A, PPP2R5A, PPP4R2, PRCD, PREX1, PRIMA1, PRKAR2A, PRKCQ, PRKCSH, PRKCZ, PRPF38B, PRR11, PRR15, PRR18, PRR5L, PRRC2C, PRRG1, PRTFDC1, PRUNE2, PSAT1, PSEN1, PSG8, PSKH1, PSME4, PSPH, PSRC1, PSTPIP1, PTBP2, PTGDS, PTK2, PTP4A2, PTPDC1, PTPRCAP, PTPRF, PTPRH, PTPRK, PVALEF, PWP2, PWWP2A, PXK, PYROXD2, QDPR, QKI, RAB30, RAB33A, RAB40B, RAD51B, RALGDS, RALY, RAP1A, RAP1GDS1, RAPGEF3, RAPGEF5, RASAL1, RASGRP3, RASSF2, RBM42, RBP1, RBP7, RBPJ, RCAN3, RCBTB1, RDH16, RDX, RECQL5, REEP3, RENBP, REPS2, RERE, REST, RETREG1, RFC1, RFFL, RFTN2, RFWD3, RGCC, RGL1, RGS3, RHBDD1, RHBDL2, RHOBTB1, RHOG, RHOU, RICTOR, RILPL1, RNASE1, RNF125, RNF13, RNF130, RNF144A, RNF170, RNF213, RNF217, RNF220, RNH1, ROGDI, ROM1, ROR1, ROS1, RPA1, RPS6KA1, RPS6KA5, RRBP1, RTKN, RTN4, RYBP, S100A12, S100B, S100PBP, S1PR5, SALL1, SAMD12, SAMD13, SAMD4B, SASH1, SAV1, SAXO1, SBF1, SCAMP2, SCARB2, SCD, SCD5, SCGB2B2, SCGB3A2, SDCCAG8, SDF2L1, SEC14L5, SECISBP2L, SELENOP, SEMA4D, SEMA6A, SEPTIN12, SEPTIN4, SEPTIN7, SEPTIN8, SERAC1, SERINC5, SERPINA11, SERPINB1, SERPINB6, SFRP1, SFSWAP, SFTPC, SGK1, SGK2, SGK3, SGMS1, SGTA, SH2D6, SH3BP4, SH3D19, SH3GL3, SH3PXD2A, SH3PXD2B, SH3RF1, SH3TC2, SHB, SHC4, SHISA4, SHKBP1, SHLD1, SHMT1, SHPK, SHQ1, SHROOM1, SHROOM4, SHTN1, SI, SIK3, SIRT2, SLAIN1, SLAMF1, SLC11A2, SLC12A2, SLC13A3, SLC16A8, SLC22A15, SLC22A23, SLC24A2, SLC25A13, SLC25A2, SLC25A45, SLC25A48, SLC26A9, SLC27A1, SLC2A12, SLC2A2, SLC30A4, SLC31A2, SLC35D2, SLC35E3, SLC35E4, SLC38A9, SLC39A11, SLC44A1, SLC45A3, SLC48A1, SLC4A2, SLC4A8, SLC4A9, SLC5A11, SLC6A19, SLC6A8, SLC6A9, SLC9A9, SLC9B1, SLCO1A2, SLCO3A1, SLF2, SLFN5, SLTM, SLX4IP, SMARCD2, SMIM1, SMIM5, SMPD1, SMURF1, SNX1, SNX19, SNX22, SNX29, SNX30, SNX6, SNX9, SORCS2, SORT1, SOX10, SOX2, SOX8, SP1, SPACDR, SPAG9, SPART, SPATA22, SPATA25, SPATA45, SPATA6, SPDYC, SPEN, SPG11, SPNS2, SPOCD1, SPOCK1, SPOCK3, SPP1, SPSB1, SPTLC2, SREBF1, SREBF2, SRPK2, SRPK3, SRPRB, SRRM1, SRRM2, SS18, SSH2, ST18, ST3GAL4, ST3GAL5, ST6GALNAC3, STAMBP, STARD13, STARD9, STAT2, STAT5A, STK3, STK39, STN1, STOML3, STRA8, STRN, STX4, STX8, STXBP3, STYXL1, SUCLG2, SUMF1, SUN2, SVEP1, SVIP, SYNDIG1, SYNE3, SYNGR2, SYNJ2, SYT11, SYT9, SZT2, TAB1, TACC1, TACR3, TACSTD2, TAF8, TAFA4, TAFAZZIN, TAGLN, TALDO1, TANC1, TANGO2, TANGO6, TAOK3, TARS3, TAX1BP3, TBC1D10B, TBC1D12, TBC1D13, TBC1D17, TBC1D2, TBC1D5, TBC1D8B, TBL1X, TBX5, TBX6, TCF12, TCFL5, TCP11L2, TECPR2, TECR, TEF, TESK2, TEX46, TF, TFAP2E, TFCP2, TFEB, TGFA, THBS2, THEMIS2, THNSL2, TIMELESS, TJAP1, TJP1, TJP2, TK1, TLE4, TLK2, TLL2, TM7SF2, TMBIM1, TMC6, TMC7, TMC8, TMCC2, TMCC3, TMEFF2, TMEM123, TMEM125, TMEM139, TMEM140, TMEM143, TMEM144, TMEM151A, TMEM165, TMEM171, TMEM184B, TMEM225B, TMEM229A, TMEM235, TMEM258, TMEM273, TMEM278, TMEM37, TMEM63A, TMEM64, TMEM87A, TMEM98, TMPRSS3, TMPRSS5, TMTC2, TMTC4, TNFAIP6, TNNI1, TNRC6C, TNS1, TOB2, TOM1L2, TP53TG5, TPCN1, TPD52, TPPP, TPPP3, TPRN, TRADD, TRAF1, TRAFD1, TRAPPC10, TRAPPC6A, TRIM2, TRIM56, TRIM59, TRIM62, TRIM66, TRIP6, TRMT10A, TRPC4AP, TRPM1, TRPM6, TRPV3, TRPV5, TRPV6, TSC2, TSC22D3, TSC22D4, TSEN15, TSGA10, TSLIG1, TSPAN15, TSPAN5, TSSK6, TST, TTC23, TTC31, TTC7A, TTF2, TTL, TTLL11, TTLL7, TTLL9, TTYH2, TUBB4A, TUBD1, TULP3, TULP4, TYMS, TYRO3, UACA, UAP1L1, UBE2E2, UBE2G1, UBE2R2, UBE2Z, UBE4B, UBTD1, UCMA, UEVLD, UGT8, UNC13D, UNC5B, UNC5C, UNC5CL, URM1, USH1C, USP30, USP31, USP32, USP40, USP47, USP50, USP54, UTP20, UVRAG, UVSSA, VEZF1, VMP1, VPS35L, VRK2, VSIG10, VSTM2B, VWA1, WASF2, WASHC3, WASHC5, WDFY2, WDR20, WDR44, WHRN, WIPF1, WNK1, WWOX, WWP2, XNDC1N, XRCC4, XRRA1, YBEY, YIF1A, YPEL2, YWHAQ, ZBED5, ZBTB17, ZBTB20, ZBTB3, ZBTB37, ZBTB44, ZBTB7A, ZBTB7B, ZC3H13, ZCCHC24, ZCWPW1, ZDHHC20, ZDHHC9, ZEB2, ZFHX4, ZFYVE16, ZHX2, ZIC1, ZKSCAN1, ZNF146, ZNF160, ZNF189, ZNF208, ZNF257, ZNF274, ZNF276, ZNF28, ZNF280D, ZNF281, ZNF3, ZNF347, ZNF358, ZNF365, ZNF397, ZNF415, ZNF444, ZNF451, ZNF524, ZNF532, ZNF536, ZNF600, ZNF609, ZNF621, ZNF627, ZNF638, ZNF644, ZNF652, ZNF664, ZNF676, ZNF708, ZNF728, ZNF729, ZNF816, ZNF839, ZNF99, ZP4, ZSCAN21, ZSWIM6, ZZZ3

Column: mmc3.xlsx-Table_S3-Unnamed_50
Genes (1332): AASS, ABCA2, ABCA8, ABCG1, ABHD12B, ABHD17B, ABHD6, ABTB2, ACAN, ACER3, ACOD1, ACP7, ACR, ACSBG1, ACSL1, ACSS2, ACTN2, ACTN4, ACVR1C, ACYP2, ADA, ADAD2, ADAM10, ADAM12, ADAM2, ADAM29, ADAMTS1, ADAMTS14, ADAMTS18, ADAMTS4, ADD3, ADGRE2, ADGRE5, ADIG, ADIPOR2, ADORA1, ADSS2, AFMID, AGA, AGAP1, AGMO, AGPAT4, AGTPBP1, AHR, AHSG, AIF1L, AK5, AKAP3, AKAP6, ALCAM, ALDH3B2, ALDH6A1, ALOX15, AMBP, AMD1, AMER2, AMHR2, AMOTL2, AMPD3, ANAPC5, ANGPTL2, ANK2, ANK3, ANKIB1, ANKK1, ANKRD13A, ANKRD18A, ANKRD23, ANKRD44, ANKRD65, ANLN, ANO4, ANO9, ANP32B, ANXA4, ANXA9, AOPEP, AP3B1, APBB2, APCDD1, APLF, APLN, APLP1, APOD, APOLD1, APPBP2, AQP6, ARAP2, ARHGAP1, ARHGAP21, ARHGAP22, ARHGEF10, ARHGEF2, ARHGEF37, ARID2, ARID4B, ARL17B, ARRDC2, ARSI, ART3, ASPA, ATAD3C, ATE1, ATG13, ATG4C, ATM, ATOSA, ATP10B, ATP11A, ATP8A1, ATXN1, AZGP1, B3GNT6, BACE1, BAZ1B, BAZ2B, BBS2, BBS9, BBX, BCAR1, BCAS1, BCAS3, BCL2L1, BDH2, BEST1, BIN1, BLID, BMP8B, BNIP5, BOK, BPIFA2, BRCA1, BRMS1L, BST1, BTBD16, BTBD3, BTD, BTG4, C10orf90, C11orf65, C11orf71, C12orf76, C13orf42, C18orf54, C19orf18, C1GALT1, C1orf105, C1orf198, C20orf202, C21orf91, C2orf76, C4orf36, C9orf85, CA14, CA2, CACNA2D1, CACNA2D4, CALD1, CAMKMT, CAPN13, CAPN3, CAPN9, CAPS2, CARF, CARNS1, CATSPER3, CATSPERE, CATSPERG, CATSPERT, CAVIN1, CAVIN4, CBFB, CBR1, CBX7, CCDC116, CCDC122, CCDC150, CCDC159, CCDC17, CCDC88A, CCDC9B, CCL17, CCL26, CCNB3, CCNE2, CCNI2, CCNY, CCP110, CD164, CD19, CD22, CD226, CD3G, CD55, CD72, CD82, CD9, CDC14B, CDC20, CDC42BPA, CDC42EP1, CDC42EP2, CDC42SE2, CDH1, CDH19, CDH20, CDH26, CDHR5, CDK17, CDK18, CDK19, CDK2, CDK5RAP2, CDK6, CDKL1, CDKN1C, CDKN2A, CDR2L, CEACAM6, CECR2, CENPN, CENPQ, CEP85, CEP97, CERCAM, CERS2, CFAP107, CFAP45, CFAP95, CFL2, CHADL, CHD1L, CHD7, CHIA, CHKA, CHMP4C, CHN2, CHODL, CHRAC1, CHRM5, CHRND, CHST3, CHST6, CILK1, CIPC, CLASP2, CLASRP, CLCA2, CLCA4, CLDN11, CLDN14, CLDN15, CLDND1, CLEC9A, CLIC4, CLIP2, CLIP4, CLMN, CLN6, CLN8, CMTM5, CNDP1, CNKSR3, CNP, CNTN2, CNTNAP4, COBL, COL14A1, COL16A1, COL4A5, COL9A2, COL9A3, COLGALT2, COMMD10, COQ5, CORO2B, CPA2, CPB1, CPD, CPEB1, CPEB2, CPM, CPNE2, CPOX, CPPED1, CPQ, CR1, CRADD, CREB3L2, CREB5, CRISP1, CRYAB, CRYBG3, CRYL1, CSRP1, CTDSP1, CTNNA1, CTNNA3, CTRL, CTSV, CUEDC1, CWH43, CYB5R2, CYB5R4, CYBRD1, CYLD, CYP27A1, CYP2J2, CYP7B1, CYP8B1, CYREN, CYTH1, DAAM2, DACT2, DAPK2, DCAF4L1, DCT, DCUN1D1, DDO, DDX43, DENND11, DENND5A, DEPDC7, DEPTOR, DHCR24, DHFR, DHRS7C, DICER1, DIP2B, DIP2C, DIPK1C, DIPK2B, DIS3L2, DISC1, DIXDC1, DLG1, DLG2, DLL1, DMBT1, DMRT2, DMRTA2, DNAH17, DNAJB2, DNAJC22, DNAJC6, DNM2, DNM3, DOCK1, DOCK10, DOCK4, DOCK5, DOCK6, DOCK9, DOHH, DPF3, DPY19L4, DPYD, DSCAML1, DST, DTHD1, DUSP10, DUSP16, DUSP7, DYNC1LI2, DYSF, E2F1, ECPAS, EDEM2, EDIL3, EEIG1, EFCAB11, EFHD1, EFNA1, EFS, EGLN3, ELAPOR2, ELF1, ELF2, ELL2, ELMO1, ELMO3, ELOVL1, ELOVL7, EMC2, EML2, EN2, ENDOD1, ENOSF1, ENOX2, ENPP2, ENPP4, ENPP6, EPB41L4A, EPGN, EPN2, EPS15, EQTN, ERBB3, ERBIN, ERLN, ERMN, ERMP1, ERVV-2, EVA1C, EVI2A, EVI2B, EVI5, EVI5L, EXOC6B, FA2H, FAF1, FAM107B, FAM110C, FAM114A1, FAM124A, FAM13C, FAM178B, FAM180B, FAM221A, FAM222A, FAM3B, FAM3D, FAM53A, FANCB, FANCC, FANCL, FAR1, FAXDC2, FBN1, FBP2, FBXL7, FBXO32, FBXO7, FCER2, FCHO1, FCHSD2, FDFT1, FECH, FEZ1, FGF1, FGF7, FGFR1OP2, FGFR2, FHIT, FIGN, FLNC, FMNL2, FMO4, FNBP1, FNIP2, FOLH1, FOXN2, FOXO1, FOXO4, FPGT, FRK, FRMD4B, FRMD5, FRY, FRYL, FTCDNL1, FUT8, FXYD4, FYCO1, FZD5, GAB1, GAB2, GAB4, GABPB2, GABRP, GAL3ST1, GALNT15, GALNT6, GAMT, GANC, GAREM1, GATAD1, GATAD2B, GATM, GC, GCA, GCLC, GDF3, GGT6, GINS4, GIP, GIPR, GJB1, GJB3, GJC2, GLDN, GLIPR2, GLTP, GM2A, GMNC, GNAI1, GNG7, GOLGA4, GOLGA7, GOLGA8S, GOT1L1, GPBP1L1, GPM6B, GPR37, GPR62, GPRC5B, GPRC5D, GPSM2, GRAMD2B, GREM1, GRID1, GRM3, GSN, GTF2IRD2, GTF2IRD2B, GXYLT2, H2AJ, H2BC21, HAPLN2, HARBI1, HBP1, HBS1L, HDAC1, HDAC11, HECW2, HEMK2, HEPACAM, HEYL, HFM1, HHIP, HID1, HIGD2B, HIP1, HIP1R, HIPK2, HMG20B, HMHB1, HOATZ, HOXD1, HPN, HR, HS3ST5, HSD17B3, HSP90AA1, HSPA2, HTATIP2, HTRA1, HYAL4, HYCC1, ICOSLG, IFNA2, IFNE, IGSF11, IKZF2, IKZF5, IL1RAPL1, IL2RG, IL31RA, IL40, INF2, INPP1, INSR, INSYN2B, INTS13, IPO13, IQGAP1, IRAK2, IRAK4, IRF2, ISG20, ITCH, ITGA2, ITGAV, ITGB8, ITIH6, ITPKB, IWS1, JAKMIP3, JAM3, JMJD7-PLA2G4B, JOSD2, KANK1, KANK4, KAT2B, KAT6A, KBTBD3, KCNH8, KCNJ10, KCNJ2, KCNK10, KCNMB3, KCNMB4, KCTD8, KDM4C, KDM6A, KEL, KIAA0930, KIAA1755, KIAA1958, KIF13A, KIF13B, KIF19, KIF25, KIF6, KLF13, KLF9, KLHDC1, KLHL2, KLHL24, KLHL32, KLHL4, KLK6, KLK7, KMT2C, KNOP1, KRCC1, KRT33B, KRT83, LACC1, LAMA2, LAMP1, LAMP2, LANCL1, LARP6, LAYN, LDB3, LDLRAP1, LGALS12, LGALS3BP, LGI3, LGR5, LIFR, LIMCH1, LIN28A, LIN54, LIPA, LIPE, LITAF, LLGL1, LMF1, LMTK1, LOC400499, LPAR1, LPGAT1, LRCH3, LRIG3, LRP2, LRRC1, LRRC63, LRRC69, LRRC8D, LSMEM2, LSS, LTB4R, LTBP1, LYRM9, LZTS2, MAG, MAGEC3, MAGI2, MAGT1, MAL, MAN2A1, MAN2A2, MAP3K11, MAP4K4, MAP4K5, MAP6D1, MAP7, MAPK6, MAPRE2, MARCHF1, MARCHF8, MBNL1, MBNL2, MBNL3, MBP, MCAM, MCM8, MDM4, MEGF10, MEGF9, MEIS1, MET, MFAP3L, MFSD6, MICALL1, MID1IP1, MINDY1, MIPEP, MITF, MKRN3, MMS22L, MND1, MOB3B, MOBP, MOSPD2, MPST, MRLN, MROH2B, MSL2, MT1A, MTERF1, MTFR1, MTG1, MTMR10, MTMR2, MTUS1, MVB12B, MYH14, MYH3, MYH4, MYH7B, MYLIP, MYO18A, MYO1D, MYO1E, MYO5A, MYO6, MYO9B, MYRF, NAALADL2, NACC2, NADSYN1, NAIP, NALCN, NANOGNB, NANOS2, NAPEPLD, NAPSA, NASP, NCAM2, NCAPD2, NCBP3, NCKAP5, NCOA6, NCOA7, NDE1, NDP, NDRG1, NECAB1, NEDD1, NEK3, NEK7, NEMP2, NENF, NEO1, NFASC, NFE2L2, NFIX, NFKB1, NFKBIZ, NGFR, NHLH2, NINJ2, NIPAL3, NIPAL4, NKAIN2, NKD1, NKX2-2, NKX2-8, NKX6-2, NLK, NOBOX, NOTO, NOX4, NPC1, NPHP3, NPHS2, NPIPA2, NR3C1, NRIP2, NSMCE2, NSRP1, NT5DC1, NXF3, NXPE3, OARD1, ODAPH, OLFML2B, OLIG1, OLIG2, OMG, ONECUT3, OPALIN, OR9A2, OSBPL1A, OSBPL9, OSTF1, OTUD7A, P2RX7, PAAF1, PACC1, PACS2, PADI2, PADI3, PAFAH2, PAIP2B, PALS1, PAQR4, PAQR6, PAQR8, PARP4, PCCB, PCDH9, PCSK6, PCYT1B, PDE1A, PDE1C, PDE3A, PDE4B, PDE6B, PDE6G, PDE8A, PDGFA, PEAK1, PEX11G, PEX5L, PHACTR3, PHGDH, PHLDA3, PHLDB1, PHLPP1, PHYHIPL, PI16, PICALM, PIEZO2, PIGM, PIK3C2B, PIP, PIP4K2A, PKP4, PLA2G4C, PLAAT3, PLAAT4, PLAT, PLCL1, PLD1, PLEKHA1, PLEKHB1, PLEKHF1, PLEKHG1, PLEKHG3, PLEKHG4, PLEKHH1, PLIN3, PLLP, PLP1, PLPP1, PLPP2, PLXNB1, PLXNB3, PMP22, PNLIP, POC1B, POC5, POGZ, POLA2, POLK, POLR2F, POPDC1, POTEF, POU2AF1, PPFIBP2, PPM1B, PPM1D, PPM1H, PPP1R12B, PPP1R14A, PPP1R16B, PPP1R21, PPP1R36, PPP1R9A, PPP2R2A, PPP2R2B, PPP2R3A, PPP2R5A, PPP4R2, PREX1, PRF1, PRIMA1, PRKCQ, PRR18, PRR5L, PRRC2C, PRRG1, PRTFDC1, PRTG, PRUNE2, PSAT1, PSD3, PSEN1, PSG8, PSME4, PSRC1, PSTPIP1, PTBP2, PTGDS, PTK2, PTN, PTP4A2, PTPDC1, PTPRK, PWWP2A, PXK, PYHIN1, PYROXD2, QDPR, QKI, QTMAN, RAB30, RAB33A, RAB40B, RAB42, RAD51B, RAP1A, RAP1GDS1, RAPGEF3, RAPGEF5, RASAL1, RASGEF1B, RASGRF2, RASGRP3, RASSF2, RBBP8NL, RBM48, RBM7, RBMXL2, RBPJ, RCBTB1, RDX, REEP3, REPS2, REST, RETREG1, RFC1, RFFL, RFTN2, RFWD3, RGCC, RGS3, RHAG, RHBDD1, RHBDL2, RHOBTB1, RHOG, RHOU, RICTOR, RILPL1, RINL, RLN1, RLN2, RNASE1, RNF125, RNF13, RNF130, RNF141, RNF144A, RNF217, RNF220, RNF222, ROR1, RORC, RPS6KA1, RPS6KA5, RRAS2, RRBP1, RSRC1, RTKN, RTN4, RTP4, RTTN, RYBP, S100B, S100PBP, S1PR5, SAA1, SACK1B, SALL1, SAMD12, SAMD13, SAMD4B, SASH1, SAV1, SAXO1, SCARB2, SCD, SCD5, SCGB2B2, SDCCAG8, SEC14L5, SECISBP2L, SELENOP, SEMA3D, SEMA4C, SEMA4D, SEMA6A, SEPTIN10, SEPTIN4, SEPTIN7, SEPTIN8, SERINC5, SERPINB5, SERPINB7, SFR1, SFSWAP, SFT2D2, SFTPC, SGCZ, SGK1, SGK2, SGK3, SGMS1, SH3BP4, SH3D19, SH3GL3, SH3TC2, SHC4, SHMT1, SHQ1, SHROOM1, SHROOM4, SHTN1, SIK3, SIRT2, SLAIN1, SLC10A6, SLC11A2, SLC12A2, SLC13A2, SLC13A3, SLC16A8, SLC22A15, SLC22A23, SLC24A2, SLC25A13, SLC25A48, SLC26A9, SLC27A1, SLC2A2, SLC30A4, SLC31A2, SLC35D2, SLC36A3, SLC38A9, SLC39A11, SLC44A1, SLC45A3, SLC48A1, SLC4A2, SLC4A8, SLC5A11, SLC6A8, SLC6A9, SLC9A9, SLC9B1, SLCO1A2, SLCO1B1, SLCO3A1, SLCO5A1, SLCO6A1, SLF2, SLFN5, SLTM, SLX4IP, SMAD7, SMARCD2, SMIM1, SMIM22, SMIM5, SMOC1, SMURF1, SNX1, SNX19, SNX22, SNX24, SNX29, SNX30, SNX6, SNX9, SORT1, SOST, SOWAHA, SOX10, SOX2, SOX8, SP1, SPACDR, SPAG9, SPART, SPATA22, SPATA45, SPATA6, SPMIP4, SPNS2, SPOCD1, SPOCK1, SPOCK3, SPP1, SPRR2B, SPSB1, SPTLC2, SREBF1, SRPK2, SRPK3, SRPRB, SRRM1, SS18, SSH2, ST18, ST20-MTHFS, ST3GAL4, ST3GAL5, ST6GALNAC3, STARD13, STARD9, STK3, STK39, STOML3, STPG1, STPG2, STRN, STXBP3, SUCLG2, SUMF1, SUN2, SVIP, SYCE3, SYNE3, SYNGR2, SYNJ2, SYT9, TACC1, TAF1L, TALDO1, TANC1, TARS3, TBC1D12, TBC1D2, TBC1D5, TBL1X, TBX6, TCF12, TCFL5, TCL1A, TCP11L2, TECPR2, TECTB, TESK2, TF, TFEB, TGFA, THBS2, THEMIS2, THNSL2, TJAP1, TJP1, TJP2, TKTL1, TKTL2, TLE4, TLK2, TLL2, TMBIM1, TMC6, TMC7, TMCC2, TMCC3, TMEFF2, TMEM123, TMEM125, TMEM140, TMEM143, TMEM144, TMEM151A, TMEM165, TMEM171, TMEM235, TMEM236, TMEM253, TMEM258, TMEM26, TMEM260, TMEM278, TMEM45A, TMEM63A, TMEM64, TMEM87A, TMEM98, TMPRSS5, TMTC2, TMTC4, TNFRSF4, TNS1, TOB2, TOGARAM1, TP53BP2, TP53TG5, TPD52, TPPP, TPPP3, TPRN, TRADD, TRAPPC10, TRAPPC6A, TREH, TRIM2, TRIM35, TRIM50, TRIM56, TRIM59, TRIM62, TRIP12, TRPC4AP, TRPM1, TRPM6, TRPV3, TRPV5, TRPV6, TSC22D3, TSC22D4, TSEN15, TSGA10, TSPAN15, TSPAN5, TST, TTF2, TTL, TTLL11, TTLL7, TTLL9, TTYH2, TUBB4A, TULP3, TULP4, TWF1, TYMS, UACA, UBE2E2, UBE2G1, UBE2R2, UBE2U, UBE2Z, UBE4B, UBL3, UBTD1, UCMA, UGT8, UNC5B, UNC5C, UNC5CL, UNC93A, USH1C, USP30, USP31, USP32, USP40, USP47, USP54, UVRAG, VEZF1, VLDLR, VMP1, VPS35L, VRK2, VSTM2B, VWA1, WASF2, WASHC3, WASHC5, WDFY2, WDPCP, WDR20, WFDC11, WHRN, WIPF1, WNK1, WNT8B, WWOX, WWP2, XNDC1N, XRCC4, YPEL2, ZAR1L, ZBED5, ZBTB20, ZBTB3, ZBTB37, ZBTB44, ZBTB7B, ZC3H11A, ZC3H13, ZCCHC24, ZCWPW1, ZDHHC20, ZDHHC9, ZEB2, ZFHX4, ZFP41, ZFYVE16, ZGRF1, ZHX2, ZIC1, ZKSCAN1, ZNF100, ZNF146, ZNF189, ZNF274, ZNF280D, ZNF281, ZNF365, ZNF397, ZNF451, ZNF524, ZNF536, ZNF600, ZNF608, ZNF609, ZNF621, ZNF638, ZNF644, ZNF652, ZNF676, ZNF683, ZNF708, ZNF728, ZNF772, ZNF800, ZNF813, ZSWIM6, ZSWIM9, ZZZ3
